Paper: PMC12273402
Gene lists read by software from the paper's tables and supplementary files (Rummagene). Names were converted to human gene symbols, whatever the organism studied; row order is not kept.

Column: 11658_2025_Article_760.nxml-Table_2-Name
Genes (35): ATXN3 CYLD EIF3H ITCH JOSD1 JOSD2 MIB2 OTUB1 OTUB2 OTUD1 OTUD7B PRKN PSMA1 RBCK1 RNF187 RNF31 SHARPIN TRAF6 TRIM11 TRIM15 UBR4 UCHL3 USP1 USP10 USP12 USP14 USP15 USP19 USP26 USP36 USP40 USP47 USP7 USP9X YAP1
